Paper: PMC6482107
Gene lists read by software from the paper's tables and supplementary files (Rummagene). Names were converted to human gene symbols, whatever the organism studied; row order is not kept.

Column: v1.xml-Table_5-Gene
Genes (31): ANG, APEX1, ARHGEF40, CCNB1IP1, CHD8, HNRNPC, KLHL33, METTL17, METTL3, NDRG2, OR10G2, OR11H4, OSGEP, PARP2, PIP4P1, PNP, RAB2B, RNASE1, RNASE10, RNASE2, RNASE3, RNASE4, RNASE6, RPGRIP1, SALL2, SUPT16H, TEP1, TMEM253, TOX4, TTC5, ZNF219
